Paper: PMC9243099
Gene lists read by software from the paper's tables and supplementary files (Rummagene). Names were converted to human gene symbols, whatever the organism studied; row order is not kept.

Column: 41598_2022_15171_MOESM1_ESM.xlsx-Recovery-Average_conc_mg_mL
Caption: Supplementary Information 1
Genes (10): ATP5PF, F10, F11, F12, F2, F3, F5, F7, F8, F9
